Source: Rummagene, which extracts columns of genes from supplementary tables. Genes are given as human symbols even where the study used another organism, and not in the table's order.

Genes (5): AKT1, ATM, CDK2, GAPDH, PTEN
Column: Table_1.docx-0-Proteins
Caption: Supplementary Table **S2**  Primers used for quantitative-PCR  Click here for additional data file

Genes (6): AKT1, ATM, BAX, CDK2, GAPDH, PTEN
Column: Table_1.docx-1-Genes
Caption: Supplementary Table **S2**  Primers used for quantitative-PCR  Click here for additional data file

Paper: PMC6079390
